Paper: PMC11150385
Gene lists read by software from the paper's tables and supplementary files (Rummagene). Names were converted to human gene symbols, whatever the organism studied; row order is not kept.

Column: 41598_2024_63427_MOESM6_ESM.docx-0-Node2
Genes (16): ACO2, AK4, DGUOK, DLD, FBP1, PAFAH1B1, PDE3B, PDHA1, PDHB, PIK3CA, PIK3CB, PIK3CD, PIK3CG, SGPL1, SUCLA2, SUCLG1
